Paper: PMC6899848
Gene lists read by software from the paper's tables and supplementary files (Rummagene). Names were converted to human gene symbols, whatever the organism studied; row order is not kept.

Column: MDS-34-1602-s002.docx-0-Gene_name
Caption: associated with myoclonus with reason for inclusion or exclusion can be found in Supplementary **Table 3**  Supplementary table 3 Overview of genes presenting with myoclonus  Click here for additional data file
Genes (60): CARS2, CTSA, SLC6A5, PIGA, CLN6, PRNP, FARS2, CLN3, ADCY5, CSTB, SAMD12, ATM, SCN1A, KCTD17, NPC1, NHLRC1, KCNC1, CUX2, ANO3, PSEN1, SLC6A1, RAPGEF2, KIF5A, PRKCG, GLRB, SERPINI1, PCDH19, GABRA1, NKX2-1, SLC2A1, SGCE, GLRA1, DNAJC5, TPP1, SCN1B, GLDC, EPM2A, ASAH1, TBC1D24, RPS6KA3, CHD2, CSNK2B, SACS, HTT, PRICKLE1, ATN1, UBE3A, KCTD7, SYNGAP1, CLN5, AMT, SCARB2, TK2, FOLR1, CLN8, GBA1, APP, GOSR2, POLG, NEU1

Column: MDS-34-1602-s002.docx-1-Gene_name
Genes (31): LAMC3, KCND3, TH, GABRB2, ADGRV1, EIF2B5, RARS2, CPLX1, HCN1, SCN2A, UBA5, SLC25A22, MRE11, SMARCA2, SNCA, CACNA1A, TNRC6A, STXBP1, LMNB2, ARHGEF9, GABRB3, KCNQ2, TUBB2B, PIGL, GPHN, ATP13A2, CYP27A1, RELN, AIFM1, SLC25A46, CERS1

Column: MDS-34-1602-s002.docx-2-Gene_name
Genes (22): ME2, GABRG2, CNTN2, NOL3, CILK1, BRD2, ACMSD, CASR, BSCL2, CLCN2, EFHC2, PLA2G6, CHRNA7, TOP3B, GJD2, EFHC1, CACNA1B, GRM4, GABRD, ADRA2B, SLC30A8, UBR5

Column: MDS-34-1602-s002.docx-3-Gene_name
Genes (44): MFSD8, SCN8A, TREX1, PSAP, FXN, RNASEH2B, HEXB, MECP2, DNM1L, JAK3, PSEN2, SCN9A, BRAT1, CPA6, SAMHD1, GRN, RNASEH2C, AAAS, ATXN2, BOLA3, ATP1A3, ATP7B, GCSH, ATXN3, ATXN8, ATXN7, PPT1, ATP7A, PANK2, NPC2, KMT2B, GFAP, GALC, KIF1A, TBP, HEXA, ALDH7A1, NEXMIF, SIK1, MAPT, ATXN1, MT-ATP6, CDKL5, KCNA2

Column: MDS-34-1602.nxml--Locus_symbol
Caption: to myoclonus or myoclonic epilepsy with medium or low penetrance were excluded. In Table **1**  The proposed new list of genetically determined myoclonus syndromesCLN3CLN5CLN6CLN8CLN4HKPX1 HKPX3 HKPX2CLN2DYT11SCA14DYT24SPG10
Genes (10): PRKCG, CLN3, KIF5A, CLN6, DNAJC5, CLN8, SGCE, CLN5, ANO3, TPP1

Column: MDS-34-1602-s001.docx-1-Gene
Caption: description of the clinical presentation of disorders linked to each gene is listed in **Table 1**  Supplementary table 1 The electrophysiological and clinical features of myoclonus, its subtypes and mimic. Supplementary table 2. The clinical and electrophysiological features of myoclonic jerks stated for each gene  Click here for additional data file
Genes (36): ANO3, HTT, SLC2A1, PRKCG, RPS6KA3, ATN1, TBC1D24, CARS2, NPC1, POLG, GOSR2, CSNK2B, ADCY5, KCTD17, CUX2, GBA1, KIF5A, FARS2, FOLR1, SYNGAP1, KCNC1, KCTD7, SLC6A1, UBE3A, SCARB2, NKX2-1, SACS, ATM, PRNP, SGCE, CHD2, PIGA, CSTB, PRICKLE1, SERPINI1, ASAH1
